Source: Rummagene, which extracts columns of genes from supplementary tables. Genes are given as human symbols even where the study used another organism, and not in the table's order.

Genes (9): SALL4, CXCR4, CD24, ALDH1A1, CD44, BMI1, NANOG, PROM1, SOX2
Column: WJG-23-2470.nxml--Marker
Caption: general CSC markers was identified in BTC specimens and cells. As shown in Table **1**  Surface and functional cancer stem cell markers in biliary tract cancer and their clinical consequencesSurface stem cell markersCD24CD44CD133CXCR4EpCAMFunctional stem cell markersALDH1BMI1NANOGNESTINOCT3/4SALL4SOX2

Paper: PMC5394510
